Paper: PMC10776601 (part 22 of 47)
Source: Rummagene, which extracts columns of genes from supplementary tables. Genes are given as human symbols even where the study used another organism, and not in the table's order.

Column: 41598_2024_51427_MOESM2_ESM.xlsx-8_ShScr_TMZ_Jensen_Enrichr-Unnamed_407
Caption: DMSO and shMfn1 TMZ cells, respectively, detected in three replicates per condition (Supplementary Dataset **S1**)  Supplementary Dataset S1
Genes (18): ACTR1B, CSTB, EIF3E, EIF3H, GALNS, HNRNPA2B1, LAMB1, MAP4, MAPK14, MAT2B, PRPF19, RCN1, RENBP, SOD1, SPTBN2, STRN3, VASP, YWHAQ

Column: 41598_2024_51427_MOESM2_ESM.xlsx-8_ShScr_TMZ_Jensen_Enrichr-Unnamed_408
Caption: DMSO and shMfn1 TMZ cells, respectively, detected in three replicates per condition (Supplementary Dataset **S1**)  Supplementary Dataset S1
Genes (19): AP2A2, APRT, ATP6AP1, CLN5, DNPEP, EIF3E, FIS1, GALNS, GLB1, HDGF, NUDCD2, P4HB, PCNA, SFPQ, SNX5, SOD1, SOD2, SOD3, VASP

Column: 41598_2024_51427_MOESM2_ESM.xlsx-8_ShScr_TMZ_Jensen_Enrichr-Unnamed_409
Caption: DMSO and shMfn1 TMZ cells, respectively, detected in three replicates per condition (Supplementary Dataset **S1**)  Supplementary Dataset S1
Genes (19): AHCY, ATP6V1C1, CAD, CAND1, DNPEP, EEF1D, FIS1, GALM, GALNS, GLB1, LIF, MAPK14, P4HB, PFKM, PPP3CA, SOD1, TARDBP, UGDH, XPO1

Column: 41598_2024_51427_MOESM2_ESM.xlsx-8_ShScr_TMZ_Jensen_Enrichr-Unnamed_410
Caption: DMSO and shMfn1 TMZ cells, respectively, detected in three replicates per condition (Supplementary Dataset **S1**)  Supplementary Dataset S1
Genes (19): ACAA2, ATP6V1B2, CAB39, CAND1, CANX, GALC, GALM, GLB1, LIF, NAA15, NAA25, PAICS, PFKM, PPP2R5D, RAC1, SOD3, SPTBN1, SYNCRIP, TPT1

Column: 41598_2024_51427_MOESM2_ESM.xlsx-8_ShScr_TMZ_Jensen_Enrichr-Unnamed_411
Caption: DMSO and shMfn1 TMZ cells, respectively, detected in three replicates per condition (Supplementary Dataset **S1**)  Supplementary Dataset S1
Genes (19): CD9, CKAP5, CLIC1, CST6, GALNS, LAMB2, MANF, MAPK1, MPI, NAA15, OTUB1, PAICS, PFKP, SEC31A, SOD1, TPT1, UCHL1, UFC1, VIM

Column: 41598_2024_51427_MOESM2_ESM.xlsx-8_ShScr_TMZ_Jensen_Enrichr-Unnamed_412
Caption: DMSO and shMfn1 TMZ cells, respectively, detected in three replicates per condition (Supplementary Dataset **S1**)  Supplementary Dataset S1
Genes (19): ACTC1, AIMP1, BPNT1, CCT3, DNM1, EIF3B, GALC, GALM, GALNT2, KXD1, MANF, NAPG, PFKP, PLEC, PVR, SNX6, SUGT1, VIM, XPO1

Column: 41598_2024_51427_MOESM2_ESM.xlsx-8_ShScr_TMZ_Jensen_Enrichr-Unnamed_413
Caption: DMSO and shMfn1 TMZ cells, respectively, detected in three replicates per condition (Supplementary Dataset **S1**)  Supplementary Dataset S1
Genes (19): ACADL, AIMP1, BST2, BUB3, CCT2, CTSA, DCTN2, DNM2, EFTUD2, EIF3B, GALNS, GLB1, GNAI2, IFITM3, LAMB1, NAA15, RPL4, STRAP, SUGT1

Column: 41598_2024_51427_MOESM2_ESM.xlsx-8_ShScr_TMZ_Jensen_Enrichr-Unnamed_414
Caption: DMSO and shMfn1 TMZ cells, respectively, detected in three replicates per condition (Supplementary Dataset **S1**)  Supplementary Dataset S1
Genes (19): ACTC1, ALDOC, BST2, C1QBP, CD9, CST3, EIF4A1, FIS1, IFITM3, KHSRP, MVP, NCKAP1, PDLIM5, PRMT5, RPL4, RPS26, SFPQ, SOD2, VIM

Column: 41598_2024_51427_MOESM2_ESM.xlsx-8_ShScr_TMZ_Jensen_Enrichr-Unnamed_415
Caption: DMSO and shMfn1 TMZ cells, respectively, detected in three replicates per condition (Supplementary Dataset **S1**)  Supplementary Dataset S1
Genes (19): AIMP2, ALDOB, APP, EEF1D, EIF4A1, GALM, GLB1, HADH, LAMA4, MAPK14, NCKAP1, NT5C, RCC2, RPL5, RPS26, SDF4, SEC13, SGTA, SUGT1

Column: 41598_2024_51427_MOESM2_ESM.xlsx-8_ShScr_TMZ_Jensen_Enrichr-Unnamed_416
Caption: DMSO and shMfn1 TMZ cells, respectively, detected in three replicates per condition (Supplementary Dataset **S1**)  Supplementary Dataset S1
Genes (19): AIMP2, APP, ATP6V1B2, CD9, DBNL, ECI1, LAMB1, LIMA1, MAPRE1, PDIA3, PHGDH, RAP1GDS1, RPL4, RPL5, RPS25, SOD3, STAM, VIM, VPS29

Column: 41598_2024_51427_MOESM2_ESM.xlsx-8_ShScr_TMZ_Jensen_Enrichr-Unnamed_417
Caption: DMSO and shMfn1 TMZ cells, respectively, detected in three replicates per condition (Supplementary Dataset **S1**)  Supplementary Dataset S1
Genes (19): CD44, DCTN3, ECI1, GALM, GLA, LMNA, MANF, MAPK14, MYH9, NCKAP1, PITPNA, PRMT1, QSOX1, RPL30, RPS25, RPS28, SOD1, TMOD2, VPS29

Column: 41598_2024_51427_MOESM2_ESM.xlsx-8_ShScr_TMZ_Jensen_Enrichr-Unnamed_418
Caption: DMSO and shMfn1 TMZ cells, respectively, detected in three replicates per condition (Supplementary Dataset **S1**)  Supplementary Dataset S1
Genes (19): ANXA11, CACYBP, CCT8, CRMP1, DBN1, DERA, GALC, NUDT5, PFDN2, PITPNA, RAC1, RAET1E, RAN, RNH1, RPL30, RPL5, RPS28, SOD1, VIM

Column: 41598_2024_51427_MOESM2_ESM.xlsx-8_ShScr_TMZ_Jensen_Enrichr-Unnamed_419
Caption: DMSO and shMfn1 TMZ cells, respectively, detected in three replicates per condition (Supplementary Dataset **S1**)  Supplementary Dataset S1
Genes (19): BST2, CCT7, CRKL, CYFIP2, DYNC1I2, GALNS, GLA, NANS, NAP1L4, NUDT5, PCOLCE, RAET1E, RNH1, RPL27A, RPL3, SLC3A2, UCHL5, USP14, VPS29

Column: 41598_2024_51427_MOESM2_ESM.xlsx-8_ShScr_TMZ_Jensen_Enrichr-Unnamed_420
Caption: DMSO and shMfn1 TMZ cells, respectively, detected in three replicates per condition (Supplementary Dataset **S1**)  Supplementary Dataset S1
Genes (19): ACTC1, CALU, CAMK2D, CRKL, CTTN, DNPEP, GALM, PAK2, RAN, RPL27A, RPL3, RPL30, RPL4, RPS26, SPTAN1, STX12, TES, TRNT1, UBE2L3

Column: 41598_2024_51427_MOESM2_ESM.xlsx-8_ShScr_TMZ_Jensen_Enrichr-Unnamed_421
Caption: DMSO and shMfn1 TMZ cells, respectively, detected in three replicates per condition (Supplementary Dataset **S1**)  Supplementary Dataset S1
Genes (19): CALU, CAND1, CSTB, CTSB, CYFIP2, DCPS, DCTN2, FUBP1, GLB1, HNRNPH1, NCKAP1, RNH1, RPL34, SDHA, SPATS2L, SUGT1, TES, TXNDC17, UBE2L3

Column: 41598_2024_51427_MOESM2_ESM.xlsx-8_ShScr_TMZ_Jensen_Enrichr-Unnamed_422
Caption: DMSO and shMfn1 TMZ cells, respectively, detected in three replicates per condition (Supplementary Dataset **S1**)  Supplementary Dataset S1
Genes (18): CALU, CANX, CCT5, CD9, DCTN1, HNRNPU, LGALS3, OXCT1, PCNA, PRMT5, RPL3, RPL34, RPL4, RPL5, RPS20, SDHB, SPATS2L, TXNDC17

Column: 41598_2024_51427_MOESM2_ESM.xlsx-8_ShScr_TMZ_Jensen_Enrichr-Unnamed_423
Caption: DMSO and shMfn1 TMZ cells, respectively, detected in three replicates per condition (Supplementary Dataset **S1**)  Supplementary Dataset S1
Genes (18): CAB39, CCT4, CDV3, CYFIP1, DCTN3, GALM, HNRNPR, HNRNPU, KXD1, LGALS3, NAA25, NCKAP1, PDIA6, RPS14, RPS20, RPS24, SPATS2L, TES

Column: 41598_2024_51427_MOESM2_ESM.xlsx-8_ShScr_TMZ_Jensen_Enrichr-Unnamed_424
Caption: DMSO and shMfn1 TMZ cells, respectively, detected in three replicates per condition (Supplementary Dataset **S1**)  Supplementary Dataset S1
Genes (18): CBR3, COX6B1, CRIP2, ENO1, GRB2, HNRNPR, ITM2B, MANBA, PDLIM5, PKD1L1, RPL34, RPL5, RPS14, RPS17, RPS24, STRAP, VIM, VPS29

Column: 41598_2024_51427_MOESM2_ESM.xlsx-8_ShScr_TMZ_Jensen_Enrichr-Unnamed_425
Caption: DMSO and shMfn1 TMZ cells, respectively, detected in three replicates per condition (Supplementary Dataset **S1**)  Supplementary Dataset S1
Genes (17): ATP1A2, CYFIP1, DBNL, ENO1, GLA, GNAI2, HNRNPU, ITM2B, LGALS1, PABPC1, PDIA4, RPL30, RPL8, RPS17, RPS23, RRM2, TSNAX

Column: 41598_2024_51427_MOESM2_ESM.xlsx-8_ShScr_TMZ_Jensen_Enrichr-Unnamed_426
Caption: DMSO and shMfn1 TMZ cells, respectively, detected in three replicates per condition (Supplementary Dataset **S1**)  Supplementary Dataset S1
Genes (17): AKR1A1, CD44, DYNC1H1, ECM1, HNRNPR, LAMB2, LGALS1, MAT2B, PRSS1, PURB, RAN, RPL8, RPL9, RPS16, RPS23, TUFM, VPS29

Column: 41598_2024_51427_MOESM2_ESM.xlsx-8_ShScr_TMZ_Jensen_Enrichr-Unnamed_427
Caption: DMSO and shMfn1 TMZ cells, respectively, detected in three replicates per condition (Supplementary Dataset **S1**)  Supplementary Dataset S1
Genes (17): ATP1A1, CACYBP, CST3, CYFIP2, DAZAP1, ECM1, ENO1, GALNT2, NAPA, NQO2, PHB2, PLA2G15, PNP, RNH1, RPL30, RPL9, RPS16

Column: 41598_2024_51427_MOESM2_ESM.xlsx-8_ShScr_TMZ_Jensen_Enrichr-Unnamed_428
Caption: DMSO and shMfn1 TMZ cells, respectively, detected in three replicates per condition (Supplementary Dataset **S1**)  Supplementary Dataset S1
Genes (17): CLIC4, DAZAP1, DYNC1I2, ENO3, LAMB1, LIMA1, PHB2, PNP, PROCR, PRSS1, RPL3, RPL4, RPL8, SNRPD2, SORT1, THBS1, UCHL3

Column: 41598_2024_51427_MOESM2_ESM.xlsx-8_ShScr_TMZ_Jensen_Enrichr-Unnamed_429
Caption: DMSO and shMfn1 TMZ cells, respectively, detected in three replicates per condition (Supplementary Dataset **S1**)  Supplementary Dataset S1
Genes (18): APRT, CLIC4, DNAJB11, ENO3, HIBADH, HSPD1, LMNA, MAPK14, NCKAP1, PPP2R1B, PTGES3, PTPRS, RNH1, RPL6, RPL9, SERPINE2, SNRPD2, STX12

Column: 41598_2024_51427_MOESM2_ESM.xlsx-8_ShScr_TMZ_Jensen_Enrichr-Unnamed_430
Caption: DMSO and shMfn1 TMZ cells, respectively, detected in three replicates per condition (Supplementary Dataset **S1**)  Supplementary Dataset S1
Genes (17): CCT8, EOGT, GBE1, PCMT1, PCNA, PHB2, PPP2R1B, PTPRS, RPL3, RPL31, RPL5, RPL6, RPS19, SOD1, STRN3, TTC1, UGDH

Column: 41598_2024_51427_MOESM2_ESM.xlsx-8_ShScr_TMZ_Jensen_Enrichr-Unnamed_431
Caption: DMSO and shMfn1 TMZ cells, respectively, detected in three replicates per condition (Supplementary Dataset **S1**)  Supplementary Dataset S1
Genes (18): CAB39, CANX, CTSZ, CYFIP1, ENO3, GALNS, GBE1, MYADM, OLA1, PAK2, PCMT1, PDLIM1, PPP2R1A, RPL34, RPS19, SERPINE2, SORBS1, TFG

Column: 41598_2024_51427_MOESM2_ESM.xlsx-8_ShScr_TMZ_Jensen_Enrichr-Unnamed_432
Caption: DMSO and shMfn1 TMZ cells, respectively, detected in three replicates per condition (Supplementary Dataset **S1**)  Supplementary Dataset S1
Genes (17): AKR1B1, ARPC5L, CAND1, CMPK1, FTH1, GLB1, GNAI3, GPC6, OLA1, PPP1CA, PPP2R1A, RPL31, RPL35, RPL6, TFG, UFC1, VPS29

Column: 41598_2024_51427_MOESM2_ESM.xlsx-8_ShScr_TMZ_Jensen_Enrichr-Unnamed_433
Caption: DMSO and shMfn1 TMZ cells, respectively, detected in three replicates per condition (Supplementary Dataset **S1**)  Supplementary Dataset S1
Genes (17): AKR1B1, CAPG, CD9, DAG1, DCPS, DIP2B, FTH1, HNRNPU, IDE, KXD1, NAA25, PCMT1, PDCL3, PLAA, RPL30, RPL34, RPL35

Column: 41598_2024_51427_MOESM2_ESM.xlsx-8_ShScr_TMZ_Jensen_Enrichr-Unnamed_434
Caption: DMSO and shMfn1 TMZ cells, respectively, detected in three replicates per condition (Supplementary Dataset **S1**)  Supplementary Dataset S1
Genes (18): AP2A1, ARPC5L, CCT5, CMPK2, DAG1, DDX17, DIP2B, ENO1, GALM, IDE, LGALS9, MAPK1, NAPG, NEDD4, PPP3CA, PRSS1, STRAP, TFG

Column: 41598_2024_51427_MOESM2_ESM.xlsx-8_ShScr_TMZ_Jensen_Enrichr-Unnamed_435
Caption: DMSO and shMfn1 TMZ cells, respectively, detected in three replicates per condition (Supplementary Dataset **S1**)  Supplementary Dataset S1
Genes (18): ACOT7, ALDOC, BUB3, CCT4, DDX17, ENO1, ENO2, GNAI2, IDE, LGALS9, NAA15, PPIB, PPP3CA, RNH1, RPL35, SNRPD3, SYNCRIP, TJP2

Column: 41598_2024_51427_MOESM2_ESM.xlsx-8_ShScr_TMZ_Jensen_Enrichr-Unnamed_436
Caption: DMSO and shMfn1 TMZ cells, respectively, detected in three replicates per condition (Supplementary Dataset **S1**)  Supplementary Dataset S1
Genes (18): ACOT7, ALDOB, ATP6V1E1, CBR3, CD81, DIP2B, ENO2, GYS1, IAH1, PRPF19, PURB, RPL3, RPL9, RRM2, SNRPD3, STAM2, SYNCRIP, VIM

Column: 41598_2024_51427_MOESM2_ESM.xlsx-8_ShScr_TMZ_Jensen_Enrichr-Unnamed_437
Caption: DMSO and shMfn1 TMZ cells, respectively, detected in three replicates per condition (Supplementary Dataset **S1**)  Supplementary Dataset S1
Genes (17): AP2A2, ATP6V1E1, DDX17, GYS1, HINT1, IAH1, LAMB2, MAPRE1, MPI, PHB2, PPID, PPP2CA, PTGDS, RPL21, SERPINE2, SUGT1, TSNAX

Column: 41598_2024_51427_MOESM2_ESM.xlsx-8_ShScr_TMZ_Jensen_Enrichr-Unnamed_438
Caption: DMSO and shMfn1 TMZ cells, respectively, detected in three replicates per condition (Supplementary Dataset **S1**)  Supplementary Dataset S1
Genes (17): ACOT7, ATP6V1A, CD44, DYNC1H1, ENO3, HDLBP, HINT1, LAMB1, MAP1S, PPP3CA, PTGDS, PURA, RPL21, RPL31, RPL4, RPS11, UCHL1

Column: 41598_2024_51427_MOESM2_ESM.xlsx-8_ShScr_TMZ_Jensen_Enrichr-Unnamed_439
Caption: DMSO and shMfn1 TMZ cells, respectively, detected in three replicates per condition (Supplementary Dataset **S1**)  Supplementary Dataset S1
Genes (17): B2M, IAH1, MAP1S, NCKAP1, NPM1, NUDCD2, PEBP1, PPP2CB, RAB7A, RPL23, RPL34, RPL7, RPS11, RTN3, SOD1, SYNCRIP, UCHL1

Column: 41598_2024_51427_MOESM2_ESM.xlsx-8_ShScr_TMZ_Jensen_Enrichr-Unnamed_440
Caption: DMSO and shMfn1 TMZ cells, respectively, detected in three replicates per condition (Supplementary Dataset **S1**)  Supplementary Dataset S1
Genes (17): ARPC5L, B2M, BAX, CREG1, DYNC1I2, EFTUD2, GYS1, IDI1, NQO2, NUDCD2, PCMT1, RPL21, RPL23, RPL5, RPS10, SCRIB, XPO1

Column: 41598_2024_51427_MOESM2_ESM.xlsx-8_ShScr_TMZ_Jensen_Enrichr-Unnamed_441
Caption: DMSO and shMfn1 TMZ cells, respectively, detected in three replicates per condition (Supplementary Dataset **S1**)  Supplementary Dataset S1
Genes (17): ACADL, AKR7A2, CTNNA1, HNRNPU, MAP1S, NAA15, RPS10, RPS13, SCRIB, SORT1, STX12, TFG, UCHL1, VCP, VPS29, WDR77, XPO1

Column: 41598_2024_51427_MOESM2_ESM.xlsx-8_ShScr_TMZ_Jensen_Enrichr-Unnamed_442
Caption: DMSO and shMfn1 TMZ cells, respectively, detected in three replicates per condition (Supplementary Dataset **S1**)  Supplementary Dataset S1
Genes (17): ACADL, C1QBP, CCT8, CSTB, DDX5, DKK3, ENO1, NAMPT, NUDCD2, PLAU, PTGES3, RPL23, RPL30, RPS13, SKP1, SUGT1, WDR77

Column: 41598_2024_51427_MOESM2_ESM.xlsx-8_ShScr_TMZ_Jensen_Enrichr-Unnamed_443
Caption: DMSO and shMfn1 TMZ cells, respectively, detected in three replicates per condition (Supplementary Dataset **S1**)  Supplementary Dataset S1
Genes (17): ARSA, C1QBP, CCT7, COPA, DKK3, DYNC1LI1, ENO2, KIF5B, PCNA, RAN, RNH1, SCRIB, SDF4, SKP1, SORBS1, VPS35, XPO1

Column: 41598_2024_51427_MOESM2_ESM.xlsx-8_ShScr_TMZ_Jensen_Enrichr-Unnamed_444
Caption: DMSO and shMfn1 TMZ cells, respectively, detected in three replicates per condition (Supplementary Dataset **S1**)  Supplementary Dataset S1
Genes (16): ACADL, ARHGDIA, ARSA, ATP6V1G1, CAB39, DCPS, DIP2B, DYNC1LI1, DYNC1LI2, PHGDH, PPP1CA, RPL3, RPL9, SDF4, TSG101, WDR77

Column: 41598_2024_51427_MOESM2_ESM.xlsx-8_ShScr_TMZ_Jensen_Enrichr-Unnamed_445
Caption: DMSO and shMfn1 TMZ cells, respectively, detected in three replicates per condition (Supplementary Dataset **S1**)  Supplementary Dataset S1
Genes (16): ACOT7, ACTN1, ATP6V1G1, AXL, C1QBP, C1RL, CCT5, CRIP2, DKK3, DYNC1LI2, MTAP, NDRG3, PHB2, PHGDH, QSOX1, TES

Column: 41598_2024_51427_MOESM2_ESM.xlsx-8_ShScr_TMZ_Jensen_Enrichr-Unnamed_446
Caption: DMSO and shMfn1 TMZ cells, respectively, detected in three replicates per condition (Supplementary Dataset **S1**)  Supplementary Dataset S1
Genes (16): ACTN1, ARHGDIB, BIN1, CCT4, DYNC1LI1, ENO3, FBXO2, GNAI2, IAH1, MTAP, NEDD4, PSMD14, QSOX1, RAC1, RPL34, SDF4

Column: 41598_2024_51427_MOESM2_ESM.xlsx-8_ShScr_TMZ_Jensen_Enrichr-Unnamed_447
Caption: DMSO and shMfn1 TMZ cells, respectively, detected in three replicates per condition (Supplementary Dataset **S1**)  Supplementary Dataset S1
Genes (16): BIN1, BROX, CAPN2, DYNC1H1, DYNC1LI2, FBXO2, HNRNPA2B1, HNRNPU, MAP1B, NANS, PHGDH, PSMD13, PURB, RAC1, RPL23, RPL7

Column: 41598_2024_51427_MOESM2_ESM.xlsx-8_ShScr_TMZ_Jensen_Enrichr-Unnamed_448
Caption: DMSO and shMfn1 TMZ cells, respectively, detected in three replicates per condition (Supplementary Dataset **S1**)  Supplementary Dataset S1
Genes (16): ADPRH, BROX, CAP1, CST3, DDX1, HDGF, HNRNPR, KRT8, MAP1B, MTAP, NANS, NPM1, OSTF1, PCMT1, QSOX1, SERPINF1

Column: 41598_2024_51427_MOESM2_ESM.xlsx-8_ShScr_TMZ_Jensen_Enrichr-Unnamed_449
Caption: DMSO and shMfn1 TMZ cells, respectively, detected in three replicates per condition (Supplementary Dataset **S1**)  Supplementary Dataset S1
Genes (16): ADPRH, BIN1, CAP1, CCT3, COPB1, ENO1, KRT8, PTGES3, RAC1, RPL24, SCRIB, SH3BGRL, SH3GL1, TALDO1, TARDBP, TFG

Column: 41598_2024_51427_MOESM2_ESM.xlsx-8_ShScr_TMZ_Jensen_Enrichr-Unnamed_450
Caption: DMSO and shMfn1 TMZ cells, respectively, detected in three replicates per condition (Supplementary Dataset **S1**)  Supplementary Dataset S1
Genes (17): ACAA2, AP2B1, CCT2, CCT3, DKK3, HPRT1, LMNA, MAP1B, MIF, MTAP, NAMPT, NANS, PLD3, RPL24, RPL8, TALDO1, TMOD1

Column: 41598_2024_51427_MOESM2_ESM.xlsx-8_ShScr_TMZ_Jensen_Enrichr-Unnamed_451
Caption: DMSO and shMfn1 TMZ cells, respectively, detected in three replicates per condition (Supplementary Dataset **S1**)  Supplementary Dataset S1
Genes (17): ACACA, ACOT2, ACTN4, ADPRH, CCT2, CCT8, HPRT1, MIF, MPI, MTAP, NSF, PPP1CA, PRMT5, RPL26, RPL9, SPTAN1, VPS35

Column: 41598_2024_51427_MOESM2_ESM.xlsx-8_ShScr_TMZ_Jensen_Enrichr-Unnamed_452
Caption: DMSO and shMfn1 TMZ cells, respectively, detected in three replicates per condition (Supplementary Dataset **S1**)  Supplementary Dataset S1
Genes (16): ACOT2, ACTN4, BTD, CDV3, CTSB, DIP2B, NEDD4, PAK2, PHB2, PRMT5, PVR, RPL24, RPL26, RPL28, RTN4, TMOD3

Column: 41598_2024_51427_MOESM2_ESM.xlsx-8_ShScr_TMZ_Jensen_Enrichr-Unnamed_453
Caption: DMSO and shMfn1 TMZ cells, respectively, detected in three replicates per condition (Supplementary Dataset **S1**)  Supplementary Dataset S1
Genes (17): ACOT7, ANXA11, BTD, CAPZA1, CDV3, CNN2, DBNL, EFTUD2, ENO3, GPC6, HPRT1, PPA1, PRMT5, RPL24, RPL27, RPL28, VPS28

Column: 41598_2024_51427_MOESM2_ESM.xlsx-8_ShScr_TMZ_Jensen_Enrichr-Unnamed_454
Caption: DMSO and shMfn1 TMZ cells, respectively, detected in three replicates per condition (Supplementary Dataset **S1**)  Supplementary Dataset S1
Genes (17): AKR1A1, CDC37, CDV3, CTBP1, DBNL, DCPS, HNRNPA2B1, HPRT1, IAH1, KHSRP, PDIA6, PPA1, RPL26, RPL27, RPL6, SDCBP, VPS28

Column: 41598_2024_51427_MOESM2_ESM.xlsx-8_ShScr_TMZ_Jensen_Enrichr-Unnamed_455
Caption: DMSO and shMfn1 TMZ cells, respectively, detected in three replicates per condition (Supplementary Dataset **S1**)  Supplementary Dataset S1
Genes (17): AKR1A1, BOLA2, CACYBP, CAPZA2, CCT5, CDC37, CTBP1, DPP7, GLG1, HPRT1, KIF5B, MANBA, PCMT1, PROCR, RPL23, RPL26, RPL28

Column: 41598_2024_51427_MOESM2_ESM.xlsx-8_ShScr_TMZ_Jensen_Enrichr-Unnamed_456
Caption: DMSO and shMfn1 TMZ cells, respectively, detected in three replicates per condition (Supplementary Dataset **S1**)  Supplementary Dataset S1
Genes (17): AMPD2, BOLA2, C1RL, CACYBP, CCT4, CTNNB1, DBNL, GLG1, HGS, LDHB, MAN2A1, RPL26, RPL28, SERPINF1, TFG, VDAC2, VPS28

Column: 41598_2024_51427_MOESM2_ESM.xlsx-8_ShScr_TMZ_Jensen_Enrichr-Unnamed_457
Caption: DMSO and shMfn1 TMZ cells, respectively, detected in three replicates per condition (Supplementary Dataset **S1**)  Supplementary Dataset S1
Genes (17): AKR1A1, AMPD2, CBR3, COBLL1, CTBP1, EOGT, HADH, HDGF, LDHA, LDHB, RPL28, RPL35, SCRIB, TAGLN2, UCHL3, VDAC2, VPS28

Column: 41598_2024_51427_MOESM2_ESM.xlsx-8_ShScr_TMZ_Jensen_Enrichr-Unnamed_458
Caption: DMSO and shMfn1 TMZ cells, respectively, detected in three replicates per condition (Supplementary Dataset **S1**)  Supplementary Dataset S1
Genes (17): CACYBP, COPG2, DKK3, GLG1, LDHA, MYH11, NCSTN, PDIA3, PLAA, RENBP, TAGLN2, TSNAX, UCHL3, VDAC1, VPS26A, VPS28, VPS35

Column: 41598_2024_51427_MOESM2_ESM.xlsx-8_ShScr_TMZ_Jensen_Enrichr-Unnamed_459
Caption: DMSO and shMfn1 TMZ cells, respectively, detected in three replicates per condition (Supplementary Dataset **S1**)  Supplementary Dataset S1
Genes (17): ATP6V1D, COPG1, DIP2B, GNS, LDHB, MTAP, NCSTN, NPM1, PPIB, PRDX5, RENBP, RHOA, SUCLG1, TMOD3, UCHL3, VDAC1, VPS26A

Column: 41598_2024_51427_MOESM2_ESM.xlsx-8_ShScr_TMZ_Jensen_Enrichr-Unnamed_460
Caption: DMSO and shMfn1 TMZ cells, respectively, detected in three replicates per condition (Supplementary Dataset **S1**)  Supplementary Dataset S1
Genes (17): ACOT2, ADH5, APRT, DDX17, GNS, HDLBP, KCTD12, LDHA, MYH10, NQO2, PRDX4, PRDX5, RENBP, RHOA, STAM2, SUCLG1, TMOD2

Column: 41598_2024_51427_MOESM2_ESM.xlsx-8_ShScr_TMZ_Jensen_Enrichr-Unnamed_461
Caption: DMSO and shMfn1 TMZ cells, respectively, detected in three replicates per condition (Supplementary Dataset **S1**)  Supplementary Dataset S1
Genes (16): ACOT7, ACTG1, ADH5, ANXA11, APRT, ENAH, GLG1, HSPA9, KCTD12, LAP3, NCSTN, PPID, PPP4C, PRDX4, RPL24, SORT1

Column: 41598_2024_51427_MOESM2_ESM.xlsx-8_ShScr_TMZ_Jensen_Enrichr-Unnamed_462
Caption: DMSO and shMfn1 TMZ cells, respectively, detected in three replicates per condition (Supplementary Dataset **S1**)  Supplementary Dataset S1
Genes (17): ATP6V1A, CANX, EFTUD2, ENAH, FDPS, GLG1, IAH1, LAP3, PCOLCE, PPP4C, PRDX1, PRDX3, PRDX5, PTGES3, RPL27, TLN1, UGDH

Column: 41598_2024_51427_MOESM2_ESM.xlsx-8_ShScr_TMZ_Jensen_Enrichr-Unnamed_463
Caption: DMSO and shMfn1 TMZ cells, respectively, detected in three replicates per condition (Supplementary Dataset **S1**)  Supplementary Dataset S1
Genes (16): AP2B1, CANX, DDX6, EZR, HPRT1, KHSRP, LDHB, MLKL, PRDX1, PRDX3, PRDX4, RPL21, SERPINH1, TLN1, TRNT1, UFC1

Column: 41598_2024_51427_MOESM2_ESM.xlsx-8_ShScr_TMZ_Jensen_Enrichr-Unnamed_464
Caption: DMSO and shMfn1 TMZ cells, respectively, detected in three replicates per condition (Supplementary Dataset **S1**)  Supplementary Dataset S1
Genes (16): ATP6V0D1, EZR, GAR1, HSPA4, IDI1, KIF5B, KXD1, LDHB, MAP1S, PPP4C, PRDX2, RPL26, SDHA, SERPINH1, SORBS1, UFC1

Column: 41598_2024_51427_MOESM2_ESM.xlsx-8_ShScr_TMZ_Jensen_Enrichr-Unnamed_465
Caption: DMSO and shMfn1 TMZ cells, respectively, detected in three replicates per condition (Supplementary Dataset **S1**)  Supplementary Dataset S1
Genes (16): ATP6V0D1, CAPN2, CBX3, COPB2, GAR1, KXD1, LDHA, PFN1, PPP1CA, PRDX1, PRDX2, RPL23, RPL28, S100A10, SDHB, STRAP

Column: 41598_2024_51427_MOESM2_ESM.xlsx-8_ShScr_TMZ_Jensen_Enrichr-Unnamed_466
Caption: DMSO and shMfn1 TMZ cells, respectively, detected in three replicates per condition (Supplementary Dataset **S1**)  Supplementary Dataset S1
Genes (16): ALDH7A1, ALDOC, BTF3, HNRNPA2B1, LDHA, NCSTN, NONO, PDIA6, PFN1, S100A10, SCRIB, SERPINH1, SH3GL1, STRAP, VCP, VPS28

Column: 41598_2024_51427_MOESM2_ESM.xlsx-8_ShScr_TMZ_Jensen_Enrichr-Unnamed_467
Caption: DMSO and shMfn1 TMZ cells, respectively, detected in three replicates per condition (Supplementary Dataset **S1**)  Supplementary Dataset S1
Genes (16): ALDH7A1, ALDOC, ATP1B3, BTF3, COX6B1, CUTA, GAR1, HDGF, IDH2, NCSTN, PABPC1, PRDX5, PSMD12, ST13, VPS26A, WDR77

Column: 41598_2024_51427_MOESM2_ESM.xlsx-8_ShScr_TMZ_Jensen_Enrichr-Unnamed_468
Caption: DMSO and shMfn1 TMZ cells, respectively, detected in three replicates per condition (Supplementary Dataset **S1**)  Supplementary Dataset S1
Genes (17): ADH7, ALDOB, COPA, CUTA, DKK3, H3-3A, IGSF8, MFGE8, PABPC1, PDIA4, PRDX4, PRDX5, S100A10, SDHA, ST13, TARDBP, TBCA

Column: 41598_2024_51427_MOESM2_ESM.xlsx-8_ShScr_TMZ_Jensen_Enrichr-Unnamed_469
Caption: DMSO and shMfn1 TMZ cells, respectively, detected in three replicates per condition (Supplementary Dataset **S1**)  Supplementary Dataset S1
Genes (17): ACAA2, ALDOA, BTF3, DYNC1LI1, EIF2S2, GNS, H3-3A, IGSF8, MAPRE1, MFGE8, PA2G4, PRDX1, PRDX4, SDHB, SPTBN4, TSG101, TUFM

Column: 41598_2024_51427_MOESM2_ESM.xlsx-8_ShScr_TMZ_Jensen_Enrichr-Unnamed_470
Caption: DMSO and shMfn1 TMZ cells, respectively, detected in three replicates per condition (Supplementary Dataset **S1**)  Supplementary Dataset S1
Genes (17): ADH5, ALDOA, CD44, DYNC1LI2, IGF2R, MAPRE1, MPI, NDRG3, PA2G4, PDIA6, PLA2G15, PRDX1, PRDX6, SDC4, SERPINH1, SPTBN4, ST13

Column: 41598_2024_51427_MOESM2_ESM.xlsx-8_ShScr_TMZ_Jensen_Enrichr-Unnamed_471
Caption: DMSO and shMfn1 TMZ cells, respectively, detected in three replicates per condition (Supplementary Dataset **S1**)  Supplementary Dataset S1
Genes (17): ATP5MF, CD44, COMT, DBN1, GLG1, MAPRE1, MCAM, MTAP, PPP5C, PRDX6, PROCR, PSMD14, QDPR, SDC4, SERPINH1, ST3GAL4, STXBP2

Column: 41598_2024_51427_MOESM2_ESM.xlsx-8_ShScr_TMZ_Jensen_Enrichr-Unnamed_472
Caption: DMSO and shMfn1 TMZ cells, respectively, detected in three replicates per condition (Supplementary Dataset **S1**)  Supplementary Dataset S1
Genes (17): BIN1, CD44, DNAJB11, DYNC1I2, EEF1A1, GRHPR, HNRNPK, PPP5C, PRDX3, PSMD13, PVR, RAB7A, RDX, ST3GAL4, ST3GAL6, STXBP2, TWF2

Column: 41598_2024_51427_MOESM2_ESM.xlsx-8_ShScr_TMZ_Jensen_Enrichr-Unnamed_473
Caption: DMSO and shMfn1 TMZ cells, respectively, detected in three replicates per condition (Supplementary Dataset **S1**)  Supplementary Dataset S1
Genes (16): DDX1, DYNC1I2, EFTUD2, EOGT, GCLC, H3-3A, HGS, HNRNPK, LDHB, MAP1B, ST3GAL1, ST3GAL6, STX12, TCN2, TWF2, TXN

Column: 41598_2024_51427_MOESM2_ESM.xlsx-8_ShScr_TMZ_Jensen_Enrichr-Unnamed_474
Caption: DMSO and shMfn1 TMZ cells, respectively, detected in three replicates per condition (Supplementary Dataset **S1**)  Supplementary Dataset S1
Genes (16): ADI1, ADPRH, COPB1, CSTB, GPD1, KHSRP, MYADM, MYL12A, PA2G4, PRDX2, S100A10, ST3GAL1, STX12, TCN2, TXN, UBA3

Column: 41598_2024_51427_MOESM2_ESM.xlsx-8_ShScr_TMZ_Jensen_Enrichr-Unnamed_475
Caption: DMSO and shMfn1 TMZ cells, respectively, detected in three replicates per condition (Supplementary Dataset **S1**)  Supplementary Dataset S1
Genes (16): ADI1, CMPK1, CSTB, EEF1A2, FBLN1, GNAS, HADH, LDHA, MYL12A, PCNA, PRDX6, RPL24, S100A10, SNX3, ST13, TOLLIP

Column: 41598_2024_51427_MOESM2_ESM.xlsx-8_ShScr_TMZ_Jensen_Enrichr-Unnamed_476
Caption: DMSO and shMfn1 TMZ cells, respectively, detected in three replicates per condition (Supplementary Dataset **S1**)  Supplementary Dataset S1
Genes (16): AHCY, CYCS, DNAJB11, HNRNPD, HPRT1, NCSTN, NDRG1, PCNA, PDIA3, PLAA, PPP5C, RDX, SNX2, SNX3, ST13, TOLLIP

Column: 41598_2024_51427_MOESM2_ESM.xlsx-8_ShScr_TMZ_Jensen_Enrichr-Unnamed_477
Caption: DMSO and shMfn1 TMZ cells, respectively, detected in three replicates per condition (Supplementary Dataset **S1**)  Supplementary Dataset S1
Genes (16): AHCY, APLP2, CAB39, CMPK2, H3-3A, HNRNPD, HNRNPK, MCAM, MMS19, PCBP1, PLD3, PRDX5, RPL26, SNX2, UBA1, UBE2V2

Column: 41598_2024_51427_MOESM2_ESM.xlsx-8_ShScr_TMZ_Jensen_Enrichr-Unnamed_478
Caption: DMSO and shMfn1 TMZ cells, respectively, detected in three replicates per condition (Supplementary Dataset **S1**)  Supplementary Dataset S1
Genes (17): ACACA, CAB39, COL4A5, CRIP2, CST6, MAN2B1, MMS19, PA2G4, PCBP1, PCBP2, PPIB, PRDX4, RDX, RPL28, SERPINI1, TCN2, TMOD2

Column: 41598_2024_51427_MOESM2_ESM.xlsx-8_ShScr_TMZ_Jensen_Enrichr-Unnamed_479
Caption: DMSO and shMfn1 TMZ cells, respectively, detected in three replicates per condition (Supplementary Dataset **S1**)  Supplementary Dataset S1
Genes (17): ADI1, ANXA11, BLMH, CHMP4B, CST6, FBLN5, GNAI2, H3-3A, HNRNPC, NAPG, NEU1, PCBP2, PRDX1, PRDX6, SERPINI1, STAM2, VPS28

Column: 41598_2024_51427_MOESM2_ESM.xlsx-8_ShScr_TMZ_Jensen_Enrichr-Unnamed_480
Caption: DMSO and shMfn1 TMZ cells, respectively, detected in three replicates per condition (Supplementary Dataset **S1**)  Supplementary Dataset S1
Genes (17): APOD, CNN3, CTBP1, FARSA, GNAI2, HNRNPC, HNRNPL, NAPG, NEU1, PA2G4, PCOLCE, PPID, PPIH, PURB, SAE1, SERPINH1, TOLLIP

Column: 41598_2024_51427_MOESM2_ESM.xlsx-8_ShScr_TMZ_Jensen_Enrichr-Unnamed_481
Caption: DMSO and shMfn1 TMZ cells, respectively, detected in three replicates per condition (Supplementary Dataset **S1**)  Supplementary Dataset S1
Genes (16): APOD, ATP6V1A, CNN2, CST3, EHD1, FARSA, GALK2, GNAI2, HNRNPD, ITPA, PPIB, PRDX6, SNX9, ST3GAL4, TRNT1, VPS26A

Column: 41598_2024_51427_MOESM2_ESM.xlsx-8_ShScr_TMZ_Jensen_Enrichr-Unnamed_482
Caption: DMSO and shMfn1 TMZ cells, respectively, detected in three replicates per condition (Supplementary Dataset **S1**)  Supplementary Dataset S1
Genes (17): ASL, COPE, CST3, EHD3, FARSB, HNRNPL, ITPA, LIMA1, MMS19, NT5C, RTN3, SDCBP, SDHA, SNX9, ST3GAL6, STAM2, VPS26B

Column: 41598_2024_51427_MOESM2_ESM.xlsx-8_ShScr_TMZ_Jensen_Enrichr-Unnamed_483
Caption: DMSO and shMfn1 TMZ cells, respectively, detected in three replicates per condition (Supplementary Dataset **S1**)  Supplementary Dataset S1
Genes (17): APOE, ASL, EHD1, FARSB, GLG1, GPI, HNRNPK, IDI1, LIMA1, MAN2A1, NT5C, SDHB, SERPINI1, SH3BGRL, ST3GAL1, UBE2M, VCL

Column: 41598_2024_51427_MOESM2_ESM.xlsx-8_ShScr_TMZ_Jensen_Enrichr-Unnamed_484
Caption: DMSO and shMfn1 TMZ cells, respectively, detected in three replicates per condition (Supplementary Dataset **S1**)  Supplementary Dataset S1
Genes (16): APOE, ATP6V1A, COBLL1, EHD4, GALK1, GPI, HNRNPC, HNRNPK, LDHB, LIMA1, LMNA, MAP4, PDIA6, PYGB, S100A10, VCP

Column: 41598_2024_51427_MOESM2_ESM.xlsx-8_ShScr_TMZ_Jensen_Enrichr-Unnamed_485
Caption: DMSO and shMfn1 TMZ cells, respectively, detected in three replicates per condition (Supplementary Dataset **S1**)  Supplementary Dataset S1
Genes (16): ARSB, CCT8, CLTC, COX6B1, DDX5, DDX6, EHD4, FARSA, LDHA, LGALS3BP, LMNA, MAP4, PYGB, ST13, TCN2, UAP1L1

Column: 41598_2024_51427_MOESM2_ESM.xlsx-8_ShScr_TMZ_Jensen_Enrichr-Unnamed_486
Caption: DMSO and shMfn1 TMZ cells, respectively, detected in three replicates per condition (Supplementary Dataset **S1**)  Supplementary Dataset S1
Genes (17): ARSB, ATP6V1C1, ATP6V1H, CCT7, CCT8, CLTB, CLTC, COPB2, ITPA, MCAM, NCSTN, PAK2, PDIA4, PRKCSH, PSMD12, TCN2, TOLLIP
